Gene lists read by software from the paper's tables and supplementary files (Rummagene). Names were converted to human gene symbols, whatever the organism studied; row order is not kept.

Genes (6): FGD1, FGD2, FGD3, FGD4, FGD5, FGD6
Column: 12889_2021_Article_10933.nxml--FGD_identifier
Caption: (FGDs) were conducted involving 85 participants. The FGDs were held with the adolescents aged **1**  Characteristics of the FGD participantsFGD1FGD2FGD3FGD4FGD5FGD6FGD7FGD8

Paper: PMC8130317
